Paper: PMC6861287
Source: Rummagene, which extracts columns of genes from supplementary tables. Genes are given as human symbols even where the study used another organism, and not in the table's order.

Column: 41598_2019_53182_MOESM1_ESM.docx-0-Unnamed_0
Caption: patients, and HALLMARK_SPERMATOGENESIS in one patient in the targeted panel sequencing dataset (Supplementary Fig. **S1a**)  Supplementary material
Genes (46): ERICH6, FEZF2, ADGRB2, WIPI2, RBMXL1, DENND1C, TLX2, RYR1, CNP, PAXBP1, MAP2, CPA4, ROBO1, TJP3, RASA4, DSP, DDX60L, TWIST2, SYP, DNAH5, SERPINB3, GPR101, TTN, FLNA, PDHA2, RGL3, CCDC73, LYZL4, CTBP2, RNF180, MYF5, SLC35F1, FRY, THOC7, FREM2, ZIM3, TMEM229A, DHX38, SLC17A4, FBN1, GUCY2C, NIPBL, SIGLEC11, SLC2A12, NR2F1, MTMR1

Column: 41598_2019_53182_MOESM1_ESM.docx-2-Gene; 41598_2019_53182_MOESM1_ESM.docx-2-Gene_1
Caption: patients, and HALLMARK_SPERMATOGENESIS in one patient in the targeted panel sequencing dataset (Supplementary Fig. **S1a**)  Supplementary material
Genes (309): TNFRSF25, EFHC1, TCAIM, PGK1, MUC16, MAPKAP1, MYO16, CFAP47, FFAR3, PRIM2, MAMLD1, NEB, OBSCN, TOX2, BLK, XRCC1, KLHDC8A, C6orf163, ACR, KIAA1217, CD209, BAIAP2, CCNA2, HYDIN, UBE2NL, PIGU, MYO7B, LRP1B, PCDH8, ADGRG5, MAP3K15, LCN9, ADAMTS15, UNC5D, ADGRV1, ZNF831, KLHL34, CNTN5, PPP4R4, CHRND, COBL, STK39, POM121C, KEL, TARBP1, GNPDA1, TRAF3IP3, DRD4, TOP3A, THSD7B, RCSD1, HR, HTR2A, RTKN2, PHF21A, PACRG, RSL24D1, ROCK1, EML6, ATXN7L1, PROSER3, ZNF45, TCF7, PCDH20, GEMIN5, ABCA12, GARIN5B, AATF, JAG2, RRP7A, GRM6, SP100, IRF6, CAPN12, APC, BNC2, XCR1, DLGAP2, ZC3H6, BICDL1, PI15, PIWIL3, MTUS2, ARHGAP10, PRCC, RALGAPA2, ACSF2, YWHAE, FAM186A, PPP1R3B, BLTP1, PSPC1, AMPH, ATRX, BCLAF3, XPO4, ZNF217, CAPN15, CYLC1, CDK5RAP2, MOXD1, SGSM2, CNTNAP2, ASCC3, CDHR2, EVC2, ABCA1, PLCB4, DNAH5, KATNB1, HIVEP3, TTC14, MESP1, VWA3B, SRSF1, DUSP16, DAPK1, EXD3, RGS12, ESPL1, OXCT1, MYT1L, TIGAR, SLC9A9, MAP7D3, CYP11B1, FNBP4, KBTBD2, LIMCH1, TRO, CAPN2, IKZF4, TAFA1, LOXHD1, MYOM1, ADGRB1, PIK3CA, CPS1, RBP3, MAMDC2, CRACDL, RNF150, CPZ, KLK13, HERC6, PRRC2C, ELP3, ZMYND8, AR, P3H3, NAB2, RRBP1, GPR12, RBFOX1, ZNF182, FAM47C, RHPN2, USP29, LRRIQ3, MUC22, PIGA, HUWE1, OR52B2, TTC17, NUAK2, LATS2, CHD6, DOCK3, AHI1, MYO7A, IL13RA2, LAMTOR4, NRAS, XKR4, HS6ST2, TCFL5, TRDN, PXDNL, CLASRP, SPATA31D1, CHD9, DNAJC24, TSPAN1, FRMD6, DPP6, SH3GL2, KCNH7, MAP3K13, GCNT2, CHIT1, NOS1, CLDN4, MAST3, FBXO46, SPTA1, ATP8B2, ZNF589, PEX1, CATSPERE, SLCO2B1, PTPRD, CDC27, MYH7, TBATA, PDCD4, SASH1, ZNF648, ABHD17A, DNAH2, FER1L5, TP53, CACNA1H, OR8H2, HPSE2, PCDH15, BLM, PCDH10, P2RY10, SLC7A4, SMARCAL1, ITLN1, ATP11C, SMG5, NOL4, ODAD1, ASNSD1, LAMC3, FAM111A, ABHD16A, PORCN, EVPLL, MAGEL2, NACA, ADAMTSL4, SORCS1, APOB, RTTN, MEI1, HSPG2, ERBB2, ZNF528, ACOD1, GLDN, AK5, ZNF385D, NECTIN2, PTER, LZTS1, SOX4, CIAO3, KDM5A, EIF4G3, AFF3, KPNA7, LOXL2, MUC19, FASN, GLI2, MYORG, TSPAN8, UACA, DEFB119, DGKZ, CSE1L, ANKRD31, FOXP2, CSPG4, ZBTB3, APP, TCF3, GRB2, TPTE, MRPL4, TBC1D26, DRC1, PIGQ, GTF2IRD1, PDZD8, GSN, XAF1, ZFYVE16, SHANK3, C5, FGD5, ZNF865, TNFRSF11B, FBN3, BCL2L10, ATP9A, XKR7, ATAD3B, IGSF9B, MYLK2, CYP11A1, HNRNPH1, AQP6, RNF181, PHLPP2, RBM25, TTC21B, EHMT2, LNX1, TMC4, AQP12A, LZTFL1, TREH, CACNA1E, SLC12A5, ART1

Column: 41598_2019_53182_MOESM1_ESM.docx-3-Gene
Caption: patients, and HALLMARK_SPERMATOGENESIS in one patient in the targeted panel sequencing dataset (Supplementary Fig. **S1a**)  Supplementary material
Genes (69): ANKRD26, PSMD11, SLCO4C1, GPR158, CAMKK2, SOS2, LACC1, OVCH2, TUBGCP2, PLEKHA5, TRPM5, FASN, SPICE1, EEF1A2, JUP, PTGIS, COL18A1, SNX16, ADAMTSL1, PLRG1, RFX6, SNRNP40, RPGRIP1L, WIF1, TRIP11, SPEG, PPIC, NUGGC, NUP98, TBCK, NDE1, RPN2, TAF4, IGFBP3, KLF3, BRWD3, HDC, CDH13, FYB2, LYST, CSMD3, HP1BP3, RNASET2, AGER, NEB, KIF21A, AK9, LRRC69, GOLGA3, NUP214, KDM4C, KLF5, SPANXN1, KCNK1, COG6, ABCA4, ZSCAN32, MAP4K4, HOOK3, ICA1L, ACAT2, OTOGL, CCNA1, PALS1, DLG2, CWC27, SYTL4, ADAMTS10, SDHC
